Gene lists read by software from the paper's tables and supplementary files (Rummagene). Names were converted to human gene symbols, whatever the organism studied; row order is not kept.

Genes (1256): CPT2 DIABLO GATC RAD51 FAM162A SLC25A15 CDC25C TIMM21 MT-ND4L MSS51 PINK1 CLPB UQCRQ QRSL1 MRPL4 SCCPDH POLR1B RPL34 SPG7 SLC25A27 RPUSD3 HTATIP2 ACOT13 ADHFE1 MRM3 ACSM4 MFN2 MRPL38 ATP10D HARS2 GRSF1 COASY TIGAR MTIF3 TUBB3 CYB5A MRPL35 COMT SOD1 TIMM13 DNAJC11 PET117 SLC30A9 PDF CYP24A1 LDHD BECN1 NSUN3 MTUS1 MTX1 MPC1 UQCRH DBT ACAD9 MRPS7 RAB35 DDX28 MRPL23 ARL2BP TRNT1 SLC25A39 MRPL52 ALDH3A2 HGS TOMM5 PGAM5 BCL2L1 GPI MRPS18B TMEM14C ATAD1 MRPS15 CRLS1 ORM1 CYB5R2 COX6B2 MACROD1 MT-ND3 ECHDC1 PARS2 MRPL48 NTHL1 CARS2 ACO1 MMADHC TXNDC12 CCDC90B GLYCTK CLIC1 C1QBP SMDT1 SUCLA2 RFESD MTERF4 ACOT7 NDUFAF6 ATP5MJ MLLT11 RPS6KB1 TOMM22 ATP2B4 FXN SECISBP2 CA5B ALDH1B1 PDSS1 RHOT2 BAK1 HSDL2 AASS SPATA20 NNT MMP9 TFB2M ABCB10 MOCS1 MSTO1 ACSL6 PRDX3 ACOT9 ADCK2 ATP5PD ACSM5 ALDH2 GPT2 CMPK2 NDUFB11 SIRT3 COX7B RPUSD4 MTERF1 AHCYL1 MRPL43 PLD6 RPS15A APOOL MRS2 POLDIP2 PPIF IP6K3 NME4 PREPL COQ4 GLRX2 NT5C SUPV3L1 HSP90AA1 ECHS1 CCDC127 TMEM126B LETM1 AGK MRPS16 GSTK1 HADH ALDH18A1 ETFDH CHCHD2 GLOD4 MTHFD2L DNM1L PITRM1 SYNJ2BP FASTKD5 COX10 SDHD NAGS SSBP1 COX15 GRPEL2 TCAIM COQ10B IARS2 QDPR PRSS35 ETFA SH3GLB1 NSUN4 MRPS33 FASN DHCR24 BLTP2 ATPAF1 ECSIT ACLY SERHL2 ASAH2 PXMP2 MCUB ACSS3 FKBP8 MRPL11 BDH1 COQ9 TIMM9 PIP5KL1 COQ3 MRPL45 CHPT1 MMAA FTMT TIMM8B RCN2 VARS2 MCUR1 SLC2A1 SLC16A11 COX7A1 CHCHD5 PDP2 MRPS24 IDI1 CDC37 NDUFAF4 OCIAD2 MRPL44 MRPS31 FAHD2A RDH11 PDP1 MRPL24 LYPLA1 PDHB P3H2 ABHD11 PLN TFB1M CASP8 PHYH AMT ACACA TXNRD1 MLH1 ACYP2 FARS2 CPT1A MRPL15 ATP5ME EEFSEC ATXN2 NFS1 ALDH1L2 SLC16A7 SCO2 SUCLG1 GFM1 HOGA1 PPP2CB HMGCS2 SLC25A24 NDUFAF1 ME1 HK2 G6PD COX6A2 TRIT1 SLC16A1 TUFM COX4I1 PRKCA PUSL1 MTCP1 IDH3B BCL2 MRPS12 TCHP CHCHD4 YBEY METTL5 DNAJA3 MTCH1 PTRH2 GFM2 MRPL36 SDHAF2 DUT PARK7 TOMM34 MPC1L TOMM20L THG1L LYPLAL1 MRPL34 ACADS SLC25A25 SURF1 SLC25A16 KIFBP ECHDC3 MRPL53 DLAT XRCC3 CYP27A1 SDHC CYB561 SHMT1 GLS ATP5PF SLC25A29 OCIAD1 ERAL1 MRPL21 FTH1 MMUT SDHA CA5A MTX3 DHODH OPA1 CHCHD1 NT5M AURKAIP1 AGR2 ATP2A1 MT-ND5 HADHB P4HB IFI27L2 MTRF1 NDUFS4 ABCD1 CYB5B TKT DNAJC28 MTCH2 TIMM17B FH ATP5MC2 METTL17 BCL2A1 UCP2 MMACHC MAOB PNPO NDUFB6 SQOR FPGS NOS3 CPOX RHOT1 COQ10A NDUFV1 TMEM135 PTCD3 CIAPIN1 UQCRFS1 TFAM ACOX3 FASTKD4 GFER HSD3B1 SCP2 ABCB6 ISCA2 HSPB7 FUNDC1 LONP1 APEX2 LYRM4 MTFP1 CROT APOO EHHADH TOMM70 MIEF2 FAM185A BLOC1S1 SLC25A14 MRPS34 METTL15 PICK1 SLC8B1 OTC IFI27 PTCD2 DNAJC30 POLR3B RPL10A CPT1B OGDHL HSDL1 MRPS30 GATB OBSCN LAMB1 SLC25A3 PMAIP1 PRIMPOL VDAC3 PCBD2 ACSF2 REXO2 PEX11B DLD ACAD10 DAP3 MDH2 NDUFC1 FHIT PDHX METTL8 ATP5IF1 NUDT19 MFN1 EIF2A ACCS TACO1 MRPL33 ABCB4 MRPS9 TIMM17A HEMK1 ATIC TARS2 METAP1D MRPL16 PDHA2 SLC25A21 BAX CAT GRHPR LDHB IBA57 PNPT1 NIPSNAP1 TPI1 CSKMT SERAC1 DUSP18 ACAA2 YARS2 BCL2L13 PDK3 NDUFS1 AGPAT5 VSIG10L DNAJC19 NDUFC2 WDR81 ABAT MRPL58 COA7 BCAT2 MSRB3 HDHD3 AIFM3 DNAJC15 AFG3L2 CPS1 CHDH LYRM7 STMP1 PHB1 COXFA4 AVEN MGARP MRPL39 MCAT PTCD1 RNASEH1 NDUFB9 NDUFAB1 IDH3G ACAD8 TEFM CBR3 PRELID1 SPRYD4 MLYCD COX4I2 ECI1 CHCHD10 FABP1 GSTZ1 SLIRP MICOS10 PET100 AGXT2 MRPS25 CISD2 TAMM41 MPC2 NDUFAF7 MTERF3 TSPO SLC25A11 LETMD1 UQCRB PDCD5 SFXN4 POLRMT NDUFA2 PKLR COX11 MRM1 ATP5MC3 MPV17L BNIP3 HSCB PPP2R3C RMDN3 TIMM22 PACSIN2 THEM4 UQCR11 NDUFAF5 SELENOO TARS1 NIPSNAP3A RDH14 HK1 LYRM1 MTFR1L IMMP1L ECI2 SLC25A13 STING1 TXNRD2 MICOS13 NUDT2 ACADL NGRN SLC25A20 HINT2 MRPS14 MRPS5 SLC25A12 PPWD1 RSAD2 PRDX2 MTX2 PTRH1 PCK2 ECHDC2 GPAM KARS1 NDUFB3 TRIAP1 COX14 PTGES2 ATP5F1E ARG2 ABCF2 MRPL19 ABCG2 SLC25A43 SLC25A33 GCSH EPHX2 NDUFB8 NDUFA8 MRPL54 PDPR HINT3 SUOX TMBIM4 DTYMK MRPL50 ALKBH3 FATE1 NLN MRPL40 AADAT AARS2 PTGR3 ANXA6 MRPL2 LAMC1 ABCA9 COQ8A CKMT1A LARS2 AGMAT MCCC2 CHCHD7 PRODH2 EARS2 SLC25A5 TP53 NUDT9 ABCB9 VPS35 BOLA1 PTPN4 RTN4IP1 LACTB2 ESYT2 PDK1 NDUFA9 THNSL1 PSTK SLC25A37 GOT2 OPA3 MRPL37 FDXR CS FASTKD1 ADCK5 MRPL10 TIMCC NIPSNAP2 GUF1 NBR1 GRK2 MRPS10 MCU MALSU1 ALDH5A1 GPAT2 LIPT1 PLPBP MRPL27 MDH1 SIRT5 NDUFA12 STOM PMPCB AUH ALDH1A1 CRAT MTARC1 BOLA3 MRPS23 MTHFD2 ALAS2 NTF4 CMC2 IMMP2L EFHD1 CKMT2 ARF5 SFXN1 COA8 MMAB MRPS21 GATM BAD PDK4 SLC25A36 PRNP GTPBP6 GCDH CLIC4 SFXN5 DGUOK RPS3 CDS2 COX16 RFK DMGDH MT-ND2 SLC25A32 FIS1 RECQL4 DMPK MSRB2 ATP5PO MRPL49 SLC25A10 CHCHD6 TSTD3P NDUFA5 TIMM8A GNG5 MPV17L2 DDAH1 VWA8 ESYT3 MTO1 SLC25A28 TMBIM6 SDHB ATPAF2 RAB24 RSAD1 OSBPL1A TMEM143 LRRC59 MT-ND4 PLGRKT MRPL42 NDUFA3 TIMM44 PRDX6 COA1 RMDN1 GLDC FOXRED1 DHRS1 SMPD4 ATP5F1C NARS2 ISOC2 NDUFB5 PRODH MT-CO3 PTS MEF2A KRT5 COX7B2 MTFMT NDUFA7 HDHD5 NDUFS5 MRPS17 FLCN MYOC MRPL47 RPS18 MRPL13 MPV17 SHMT2 SLC25A2 SDHAF1 ATP5MF COQ6 DCAKD CCT7 PDSS2 LYRM9 GTPBP10 OGDH SNN STARD7 NDUFB10 ACAD11 RARS1 COX17 TYSND1 COX6B1 SLC25A26 AKAP1 CISD1 PRKACA MRPS26 UCP1 MRPL18 ABCB7 FDX1 MRRF QTRT1 DCN NDUFA11 MRPL46 NT5DC3 TRMT61B MTIF2 NT5DC2 NDUFS7 INPP5E GCAT AK4 MPST PCCB PPTC7 HEBP1 HSPA9 GDAP1 TMLHE SLC25A46 CYC1 TOP3A HINT1 CLYBL MFF RIDA GHITM NUCB2 OSGEPL1 D2HGDH DMAC2 GUK1 AIFM2 PSEN1 HMBS CYBRD1 FDX2 OGG1 FASTKD3 MRPS11 COX18 SLC25A41 PMPCA SIRT4 CEP89 SLC25A1 NME6 TSTD1 ENOSF1 MICU1 VDAC1 CLPX SAMM50 COX7A2 ARL6IP5 UQCC2 DCXR ZNF205 PRORP STX17 PXMP4 MUL1 PYCR1 NDUFV2 ATP5F1A TRMU SPART AKR1B10 TIMMDC1 PABPC5 BMP4 ALDH4A1 PI4KA MRPL1 NME3 PTPMT1 PISD OXA1L YRDC CMTM5 CPT1C LONP2 AGXT GTPBP3 SDHAF4 MUTYH TMEM186 CHCHD3 ACSL1 TRAP1 TRUB2 AKR7A2 ENDOG CISD3 TIMM10 TMEM126A PUS1 LAP3 SESN2 CCDC51 MTARC2 NCEH1 MIX23 RPS14 DUSP26 ACADM NAIF1 PTK2 TDRKH MIMS1 COX5A SLC25A40 LIAS SORD TOMM20 MCCD1 SPATA18 OMA1 EYA2 SLC25A51 SPNS1 ACACB FASTK PAM16 TCIRG1 MTG2 SLC25A35 PCCA PGS1 SOD2 MRPL9 NIT1 SLC25A45 ACSL4 BCKDK DARS2 TIMM29 SLC22A4 GADD45GIP1 MRPL28 MRPS22 MRPS28 TIMM23 MAPT BCS1L TOMM40L RAB11FIP5 NDUFB4 COA5 SCO1 ACSM2B MT-CO2 TRMT11 AIFM1 CMC4 ELAC2 COQ2 MRPL17 PSMA6 SPR KMO ACOX1 AK3 IDE LRPPRC YME1L1 SLC25A17 PRDX4 SLC25A48 SFXN2 GSTO1 STAR ABHD10 SLC25A38 IDH1 MRPL57 NDUFA10 XPNPEP3 MAOA NUBPL GLS2 NIF3L1 MRPL32 SDHAF3 PYCR2 TMEM11 MGME1 TOMM6 CYCS SPATA19 MRPL12 MGST3 NFU1 GOLPH3 DHTKD1 ME2 TMEM205 MCEE NDUFS8 NLRX1 RPIA POLG2 ARMC10 COX19 GRPEL1 MGST1 PARL SUGCT MT-CO1 GAPDH TRMT5 MRPL3 FLAD1 SND1 TMEM243 NDUFB1 PIF1 SDR39U1 SLC25A47 MICU2 ALDH9A1 STOML2 MRPL30 PHB2 TST HIGD2A MARCHF5 PNPLA8 MIMS2 MARS2 CRYZ NADK2 MTFR1 ANGEL2 NAXD OXNAD1 SLC25A6 GPX1 DNA2 BCKDHB ALDH7A1 MTERF2 HSD17B10 SLC25A22 HMGCL ACAT1 FECH IDH2 GLYAT COA3 MTFR2 DLST LACTB MTG1 ECH1 PRELID2 ARL2 MECR ATP5MK NUDT5 CBR4 UQCC3 MTHFS ADPRS PPM1K COQ7 ISCU L2HGDH TTC19 CLUH RMND1 SLC25A19 UBB UCP3 NDUFA1 ACP6 LIPT2 RARS2 HAO2 NDUFA13 FABP3 OXCT1 PPP1R15A NDUFS3 TOMM40 HADHA DECR1 TOMM7 PYURF NDUFAF2 SLC30A6 HIBCH UQCRC1 GK COX20 GPX4 DHRS4 MT-ND6 HTRA2 RDH13 CFAP57 ATP5MC1 NDUFA6 NRDC CYP2E1 COXFA4L2 IVD MRM2 TMEM177 PRDX5 PRXL2A TYMS MRPS2 NRF1 RNF144B PDK2 ALKBH7 ROMO1 FKBP10 ETHE1 EDN1 CMC1 ATG3 MT-ATP8 MRPS18A PI4KB DNLZ HSPE1 UQCRC2 IDH3A RACK1 ABCB11 TSFM CYP11B1 FDPS PC MRPL51 NUDT6 TMEM14A MRPS6 FER1L6 MIGA2 NDUFV3 TRMT1 CLPP MRPL55 FMC1 COX7A2L NUDT13 SLC25A4 IMMT NDUFS6 ABCA13 ESYT1 ACADSB ATP5F1D KGD4 ACSF3 CYB5R3 OXSM NEXMIF PPA2 MRPL22 UQCC1 ATP5MG GCLM TMEM70 ADCK1 FBXL4 POLG PDE12 DUS2 BCL2L2 ATP5PB GPD2 COX6A1 COX8A AMACR BMP7 ATP5F1B MRPS18C ACO2 MCCC1 GLUD1 ABCC6 GLRX5 BNIP3L DNAJC4 MAVS CRY1 MRPL20 PEMT ABCD2 CYP27B1 UQCR10 MSRA CDK1 OAT NDUFS2 EXOG WARS2 ATG13 SELE MIEF1 SARDH BPHL LETM2 STOML1 TK2 COMTD1 MRPS27 PAICS IFI6 SUN1 HSPD1 MRPL41 PDHA1 HCCS SDSL FASTKD2 EMC2 CARD19 SLC25A34 MTHFD1L FAHD1 SMCP SARS2 DMAC2L TRMT10C ACOT2 BCKDHA MMP2 PANK2 SLC37A4 MICU3 ACADVL NDUFB2 MTPAP CYP11A1 ALAS1 GSR DHRS7B NCOA4 MIPEP SLC25A44 RBFA NDUFB7 TOP1MT OXLD1 MT-ATP6 ALDH6A1 ACSM1 SPTLC2 HIBADH RAB32 CLU UNG NEU4 FUNDC2 GATD3 MRPS35 COX5B SFXN3 ME3 DBI SLC25A42 CYB561A3 ALKBH1 COA6 TMEM65 DHX30 ISCA1 BID HSD17B4 SLC25A23 MAIP1 SETD9 SUCLG2 ABCB8 LYRM2 PTEN TWNK MT-ND1 ALDH1L1 TIMM50 ACSS1 COQ5 RPL35A ABHD6 SLC25A31 TXN2 COQ8B HIGD1A ACSM3 MT-CYB AKAP10 ATAD3A SLC25A53 NIT2 VDAC2 ACAA1 OXR1 ABCD3 SLC25A30 PPARGC1A SNCA SNAP29 MTRF1L AK2 HSD17B8 TIMM10B PPOX HAGH NDUFAF3 ATP23
Column: 40104_2020_482_MOESM1_ESM.xlsx-Table_S2-Table_S2_The_1283_mitochondria-related_genes
Caption: composes, and feeding regiments for grass-fed and grain-fed cattle are described in Additional file **1**  Additional file 1: Table S1. Feed components analysis. Table S2. The 1283 mitochondria-related genes. Table S3. Differentially expressed mitochondria-related gene in the four tissues. Table S4. The differentially expressed genes in muscle of grass-fed and grain-fed Angus cattle. Table S5. The differentially expressed genes in liver of grass-fed and grain-fed Angus cattle. Table S6. The differentially expressed genes in rumen of grass-fed and grain-fed Angus cattle. Table S7. The differentially expressed genes in spleen of grass-fed and grain-fed Angus cattle. Table S8. Gene ontology terms in the four tissues

Genes (180): CDHR5 CACNG6 AHSG HSPB8 MT-ND2 ACTRT2 CYP27C1 BTBD9 MT-CYB HNRNPC MT-CO2 COA8 CALD1 PHGR1 IRF2BP2 CCDC28A GIMAP7 SORBS2 PTPA DBNDD2 HBB SNRPE BEST4 VIL1 PURA KLHL27 EIF3J COL17A1 MT-ND5 GNB3 LARGE1 BAG2 PUS7 NCAM1 IFT20 MGLL TTC1 CDHR2 CALM1 DUSP8 SYNM DNAJA4 FEM1A EIF3A MCIDAS TM4SF20 TM4SF4 JPH1 GJB2 ALDH6A1 CYSRT1 FOXA3 PER1 FOXN3 CLU UBD SHCBP1L MDH1 FKBP6 TRIM63 POLE3 CCL5 ARG1 FADS6 MYLK2 ACBD3 CCNY FZD5 CKMT2 SPEM1 ADPRH SULT2A1 MAPKAPK2 HTR1B TPPP2 ZNF358 LIMCH1 LCK CRP TLR9 FABP6 ASB12 ZNRF1 COL9A2 CDC26 COX6A2 PMP22 MRPL40 CLPP MT-ND1 ERI3 ANXA13 MT-ND4 SMN2 ITPRID2 CYB5R1 PTPRH ARID5B TMCO2 ENTREP1 MYO1A TF PGP PRSS35 RNF157 ASB5 CFB EGLN1 XBP1 UNC119 EPS8L3 UPF2 UBB AP3B1 PSMD7 CLK4 FAM187A CISH LAT HSP90AA1 STAT5B TMEM263 MYH11 SFN TFF3 C3 YBX1 CSRNP1 KRT8 MYBPH ZNF507 OR2B11 FKBP8 SMIM24 VAC14 FABP2 WDR41 GADD45G MUSTN1 CRACD FSCB ENTPD2 ADIG RPL8 RBBP6 HSD17B13 ORC4 SEC14L2 ACSM2B RPS25 ADGRL1 TXNIP HAO2 CXXC5 GSTT2 PBK PLB1 IL17REL IVL ATP2A2 DHRS7C ZNF853 ZDHHC22 YBX3 CA3 BCL2L1 KRT6A NES RCAN1 TCN1 TM6SF2 GALK2 NKG7 NDUFAF8 CLDN25 LUC7L3 NR5A1 MT-ND3 SAA2 LY6H
Column: 40104_2020_482_MOESM1_ESM.xlsx-Table_S4-Unnamed_1

Genes (215): FXYD4 NECAB3 KRT15 CYP1A2 SHMT1 IGF2 CXCL3 TUBGCP6 MBL2 CA3 GLUD1 USP13 SELENOP HSPH1 PTGIS FZD2 FBXL14 BHMT MT-CYB SGCE SLC10A1 SUSD2 ING3 UBE2QL1 PRTN3 GNGT2 PUS7L SLCO4A1 SMTN TAGLN3 AHSG OVOL2 TMT1B DBN1 TMEM253 HOXC13 KIF12 GPCPD1 SYNPO2 KRT17 POLG2 MIMS1 C17orf58 TF APCS MYL9 PAH NRL SYPL1 S100A12 SLC1A5 ZFP36 MT-CO2 ALDH9A1 UBB AOX1 ZPR1 ORC2 CYP7A1 RDH16 SPX PRPH RPS27L CD74 C1R TFDP2 DPYS PRSS23 SC5D EXOC6B MT-ND5 SPP2 MYO3B GNG12 OTOP2 ADH1C AHNAK2 TBATA SULT1E1 A2ML1 CHRD SOD2 JUNB GAS2 EIF3E ACTA2 ACTG2 CFI ZCCHC4 TSPAN12 FGL1 BHLHE40 SALL1 CES1 KRT6A PCK2 CAT RNASE4 LYPD2 CYP3A5 TTR COL27A1 NGFR SULT1B1 HAGH SKP1 SRRM2 APOH PCCB PCIF1 TRMO OR1G1 RBPJ SOX21 BGN PDPN SERPINF1 GADD45B HSD17B6 ADH6 PYGB SYNE2 TPM2 GATM DHCR24 CYP2E1 PNPT1 GJA1 SHISAL1 SORD CYP26A1 FOXN2 HOXC6 SLITRK3 GC RBPJL GSTA1 NDUFA1 ADGRF4 CLEC4G LSM8 SLC6A8 ARSJ MSX1 TMLHE HSD11B1 NR4A1 ECEL1 CSRP1 FBP1 AHSP ACOT13 TNFSF15 TMED8 GADD45G CCL3 MGST1 ZBED8 KMO MPC1 GSTM3 ADH4 TAGLN KRT14 CCBE1 SOD1 SERPINC1 SYNM MAGOHB GGT5 C8B PDLIM3 CLRN2 USP38 CD9 CLDN4 SAAL1 ITIH5 COMMD8 ALDH1A1 CD163 FOXI3 IGFBP3 RAE1 CDO1 QPRT APOA5 GJB5 RBP4 SERPINA1 NAT1 METRN TPM1 INHBE RSL24D1 MTHFR AOC1 ZNF598 CISH TNC ALDH2 MT-ND1 CCL8 ITIH2 LPAR3 PCBD1 IL36R LCAT ALDOB NT5DC3 RABGEF1 TMBIM6 GSTM1 MT-ND2 CUEDC1
Column: 40104_2020_482_MOESM1_ESM.xlsx-Table_S5-Unnamed_1

Genes (375): OR5C1 PSD4 CSDC2 PPIF UCHL1 ALPL INKA1 JAG1 ARG1 TMPRSS11A DMKN SLC22A6 EPS8L2 PROM2 RBP2 JAG2 DPF1 ESRP2 PKP3 CLCA2 ANXA8L1 SACK1G ITPR3 CWH43 SDC1 GFRA1 WNT10A DHX58 TAFA4 MPZ MAPK13 RAB25 CTH SLC9A2 OR6N2 IL20RB ADAMTS1 GLRX OCLN GPR160 GFY NOTCH3 PAQR6 TPPP EMP1 BST1 VSTM2L SLC9A3 BECN2 PERP FHIP1A RGMB OAF CTSC UHRF1 CD44 GAP43 FSTL3 ST6GALNAC2 TGM5 SERPINB5 CKMT1A CPAMD8 DENND2C CRYM LAMB3 ADRA1B CD320 FUT2 NUAK2 DCN SERINC2 RPRM ANO1 AJUBA HLX CYP26A1 SFRP4 AHCYL2 MMP13 DHRS7 FAM181B IVL CBR3 NAT14 LAD1 MYL7 GPM6B MAFB KRT19 DSC2 GAS1 AK2 BICDL2 RUMY1 HOXB4 FSCN1 IMPA2 SACK1F TCP11 LLGL2 SFRP2 CELSR2 KLHDC7A NOG SLC14A1 GSS HSD17B2 GLT8D2 SERPINB13 ASS1 DENND1C CBFA2T3 FBLN1 SLC7A5 SLC5A1 HECW2 PTGR1 PAPSS2 CCL11 TSPO ERBB3 CALML5 RFLNA TPPP3 BRMS1 TNS4 FOSL2 ARHGAP27 C6orf132 UNC5B ETV1 F11R NECTIN4 WNT7A PLEK2 EIF4E1B FUT6 UGT1A6 SIX3 CIMIP4 PTPRF GGN CDH1 GAL B4GALNT3 TTC22 PITPNM3 CEACAM19 TACSTD2 SACK1B SCP2D1 TMT1A MRPL33 LMO7 FAT2 RASSF5 EPHB6 SH3RF2 ISLR GPR20 TMEM59L AP1M2 PRND SACK1C FZD10 GPR15LG IGDCC4 WWC1 AGPAT2 GABRB2 PDGFRL PLLP BEST2 RBP7 PAK6 IRF6 ST14 FADS6 LIPG ADAMTS15 TMEM125 THBS4 LMBR1L MYO5B SLITRK3 FA2H SHMT1 CCR6 MGP PROX2 ISL2 COX4I2 KRT36 KHDRBS3 SFRP1 EMX2 CARTPT MALL LHX1 ITGA6 MDFI CD74 KCNK7 MAL2 SPAG5 PPA1 PRR5 C17orf58 PDE10A DPT LY6G5C HEPH ROBO1 SYBU NHERF1 PARP10 CLIC3 SEL1L3 IGF2 EDAR ASPRV1 PLK2 MYO10 ZNF185 CA12 LAMP3 LIMK2 TSKU RASSF6 MYH14 BCAS4 HACD1 SDF2L1 KRT6B CCBE1 SPINK5 RIPK4 IFI44L INAVA FGFBP1 DHCR24 SLC4A9 DIPK1C PSMB9 CDKN2B DAO TMEM200A RSPO3 GFAP HMOX2 CORO6 PADI1 RSPH4A EMILIN3 MAPK8IP1 STXBP2 IRX3 RPS6KA1 QSOX1 FGL2 ARHGEF5 SERPINB4 SEMA3D EFS ID2 PLPP2 TMEM79 ISL1 OLIG2 CXCL14 ELMO3 TMPRSS13 KLF5 MAL IRF5 PDE6H TP63 ELN GPX7 MAP3K1 GSTA1 NECTIN1 GSTM1 ETHE1 CLDN4 SERPINB12 OVOL1 PAX9 CLDN23 LYPD3 DSC3 CSTB RHOV SLC6A4 COX7B2 FBXO15 ANXA2 WNT7B TTC38 HES2 GATA6 CLDN1 SASH1 IL1R2 TNFSF12 MXRA5 ZBTB7C TMEM45B SPTBN2 STYK1 SEMA4A MLIP FGFR3 SLC67A1 ABHD17C KCTD16 CACNG7 ALOX15B CYP2C18 LRATD1 OTUB2 ERICH6 SPINT1 PCDH1 ADGRG1 SLC35A4 KCNC4 CDKN1A NPY OSR2 ENG CFB LPAR2 SPIRE2 SCARF2 HS3ST6 GLYCTK DSG3 PPL ENTPD5 SCUBE1 SH3BP1 SERPINB7 PXDN EPPK1 HMGA1 TYRO3 GLT6D1 COL17A1 LAMA3 S100A4 SLC1A5 ESRP1 CLCN3 ARHGAP23 MISP CORO1A DUOX2 KCNK5 LDHA GSR CDA BCR KCND3 ERRFI1 LMNB1 ATP1B3 H2BC21 DIRAS3 UBA7 TFPI2 MATK SFRP5 DIRAS1
Column: 40104_2020_482_MOESM1_ESM.xlsx-Table_S6-Unnamed_1

Genes (208): SHANK3 LUC7L3 UGT1A6 EMC10 KRT6B OR1B1 TP53TG5 DYNC2LI1 EXOC3L1 SDC1 SREK1 GNS PRTN3 TMEM267 PRDM6 GCM2 CENPW ROBO4 MGARP ANKRD12 ANKRA2 IRAK1BP1 KLK10 TTC39C STAB1 GASK1A SERPINI1 SAP25 RBMX2 APLN CMTM2 MPP7 SDR16C5 MOXD1 COL17A1 SYMPK PRAM1 PXDN OCLN OR56A5 PNKP C1QB MTHFD2L CD109 NDUFA12 MATN4 CWF19L2 FZD10 PDE2A BLK GARIN1A ACTL8 ACTR6 FABP4 EGFL7 CDS1 MDC1 SIX6 PEBP4 ARAP3 DNAJC19 SLC5A12 CLDN23 TAC3 ERO1A HID1 ACAP3 OR51C1 SLC5A1 NOTCH4 SMIM26 KCTD14 MAPRE3 CACNG1 CAV3 HADH KAZALD1 UPF2 GPR27 ATG10 LYRM7 PDE6H PRSS57 SLC35G2 UGT2B10 GABRQ SULT2B1 PHLDA3 ATP5F1B ACP7 TCEANC DDX46 RETN NR5A1 S100A8 GZMA BDH1 DUOXA1 CD5L CYP11A1 NR4A1 CENPN C1QA CBLN1 ROPN1 HOXB5 RBM25 S1PR2 MANSC4 TCEA3 P3H1 SCARF1 RFXANK BEST2 SERPINB2 HBQ1 FBP2 SMYD3 LMBR1L SOWAHD TMEM79 PMVK TPBG KLK12 KRT36 LUM C17orf100 GGT6 CHRM2 CD9 HS3ST2 NRL SLC40A1 SLCO4A1 STAB2 DOCK6 GABRA2 FOXE1 PTHLH FCRL6 PIP H2BC26 CYS1 GALNT3 MT-ND3 SMYD1 TMPRSS11D IL36A SFN HSD17B13 RBIS MAP1LC3A TRPV4 TMPRSS11A HES2 THBS1 ZNF280A GRIFIN PRSS12 RAI2 DENND1C SLC2A11 SFT2D3 DGKB SERPINE1 ACP3 LUC7L MYBPC2 FIBIN TRMT44 ANKRD22 IGSF21 USE1 FGD5 CLXN IL36R OSBPL7 SRSF11 SELENBP1 REEP6 SLC22A16 GPR63 NR2C1 GRHL3 LCAT ZNF213 ZNF185 ABCA2 GAL3ST2 ELF5 RASIP1 PGLYRP4 CROCC SLC35D1 CGRRF1 EID2 TLE2 SBK1 GSDMC ARG1 PHLDB3 CSRP3 ACER2 GGH MIER2 DUOX2 C1QC AGER
Column: 40104_2020_482_MOESM1_ESM.xlsx-Table_S7-Unnamed_1

Paper: PMC7372754
